Paper: PMC10545783
Gene lists read by software from the paper's tables and supplementary files (Rummagene). Names were converted to human gene symbols, whatever the organism studied; row order is not kept.

Column: 12276_2023_Article_1075.nxml--Ligands
Caption: pathways belongs to the tumor necrosis factor receptor superfamily (TNFR)59. These include the OX40 (CD**1**)  TNFR superfamily costimulatory moleculesOX40L (CD252)CD40L4-1BBLCD70HVEM (CD270)CoinhibitoryCD30LGITRLTL1A
Genes (5): CD70, TNFSF8, CD40LG, TNFSF18, TNFSF15
